Paper: PMC5282909
Source: Rummagene, which extracts columns of genes from supplementary tables. Genes are given as human symbols even where the study used another organism, and not in the table's order.

Column: 12864_2017_3517_MOESM6_ESM.xls-Sheet1-Unnamed_2
Genes (6): ACKR2 CENPX DIO2 MAB21L3 UBA7 USE1
